Source: Rummagene, which extracts columns of genes from supplementary tables. Genes are given as human symbols even where the study used another organism, and not in the table's order.

Genes (2236): AADAC, AANAT, AASDH, ABAT, ABCA5, ABCA7, ABCB1, ABCB4, ABCC8, ABCG8, ABHD6, ABI2, ABL1, ABLIM1, ABLIM3, ABR, ABRAXAS2, ACACB, ACAD8, ACE, ACE2, ACIN1, ACOT2, ACOT7, ACOX2, ACP3, ACSF3, ACSL1, ACSL5, ACSM1, ACSM6, ACTA2, ACTN3, ACTR2, ACVR1, ACVR1B, ADA2, ADAM10, ADAM17, ADAR, ADCY1, ADCY5, ADCYAP1, ADD2, ADGRB3, ADH1C, ADH4, ADH7, ADM, ADNP, ADORA1, ADORA2A, ADORA2B, ADRA1A, ADRA2A, ADRA2C, ADRB1, ADRB2, ADSL, ADSS1, ADTRP, AFG1L, AFMID, AFP, AGA, AGK, AGL, AGO2, AGPAT5, AGT, AGTPBP1, AGTR2, AGXT, AHCYL1, AICDA, AKAP5, AKAP6, AKR1A1, AKR1B1, AKR1C4, AKT1, AKT2, ALB, ALDH1A1, ALDH1A3, ALKAL1, ALKAL2, ALOX12B, ALOX15B, ALS2, ALX3, AMD1, AMER1, AMIGO2, AMOTL1, ANAPC10, ANAPC4, ANGPT1, ANGPTL8, ANK2, ANK3, ANKLE2, ANKRD13B, ANKRD26, ANKRD6, ANXA1, AOX1, AP1B1, AP1G1, AP1M1, AP2A1, AP2S1, AP3D1, AP3M1, AP3S1, APC, APCS, APEH, APEX1, APLF, APLNR, APOA1, APOA2, APOA4, APOBEC1, APOBEC3A, APOBEC3C, APOC1, APOC2, APOE, APP, APPL1, APRT, AQP1, AQP11, AQP3, AR, ARAP1, AREG, ARF1, ARFGEF1, ARHGAP42, ARHGAP6, ARHGDIA, ARHGEF15, ARHGEF2, ARHGEF4, ARID2, ARID4A, ARL2BP, ARL3, ARPC1A, ARPP19, ARRB1, ARRB2, ARX, ASCL1, ASH2L, ASIC1, ASIC2, ASIC4, ASNS, ATF4, ATG2A, ATG5, ATG7, ATM, ATMIN, ATOH1, ATOH8, ATP13A2, ATP1A1, ATP1A2, ATP1A3, ATP1B1, ATP1B3, ATP2A2, ATP2B4, ATP2C1, ATP4A, ATP5MC1, ATP5MC2, ATP6AP1, ATP6V0A1, ATP6V0A2, ATP6V0B, ATP6V0E1, ATP8A2, ATP8B3, ATR, ATRX, AUTS2, AVIL, AVP, AXL, AZU1, B2M, B3GNT2, BACE1, BAD, BAHD1, BAK1, BANK1, BATF, BAX, BBS10, BBS5, BCAP31, BCDIN3D, BCL10, BCL11A, BCL11B, BCL2, BCL2L1, BCL2L12, BCL3, BCL6, BCL9L, BCR, BECN1, BEST3, BGLAP, BID, BIN1, BIRC2, BIRC6, BLOC1S2, BMAL1, BMERB1, BMF, BMI1, BMP2, BMP4, BMP6, BMPR1A, BMPR2, BNIP3, BOD1, BPNT1, BRCA2, BRCC3, BRD8, BST1, BTC, BTK, BTN2A2, C1QA, C1QBP, C1QTNF12, C1QTNF3, C5AR1, C5AR2, C9orf72, CA1, CACNA1C, CACNA1D, CACNB2, CACNB3, CACNG2, CACNG4, CACNG7, CADM3, CADM4, CALCA, CALCRL, CALM1, CALM2, CAMP, CAPN10, CAPN2, CARD8, CARMIL1, CARMIL2, CASK, CASP12, CASP3, CASR, CAV1, CAV3, CBARP, CBY1, CCBE1, CCDC66, CCDC88B, CCL19, CCL2, CCL21, CCL26, CCL3, CCL5, CCM2L, CCN1, CCN2, CCNB1, CCNH, CCNK, CCR2, CCR3, CCR4, CCR6, CCR7, CCR8, CCR9, CCSAP, CCT2, CCT3, CCT7, CCT8, CD160, CD177, CD1A, CD200, CD200R1, CD22, CD28, CD2BP2, CD36, CD4, CD44, CD55, CD80, CD84, CD99L2, CDADC1, CDC123, CDC14B, CDC14C, CDC16, CDC25A, CDC25B, CDC34, CDC37, CDC42, CDC42EP2, CDC42EP3, CDC6, CDCA5, CDH13, CDK10, CDK2, CDK4, CDK5, CDK5RAP2, CDK9, CDKN1A, CDKN1B, CDKN2A, CDKN2B, CDKN3, CDO1, CDX2, CEACAM1, CEBPA, CEBPB, CEBPE, CEBPG, CEL, CELA1, CELF1, CELF2, CELF4, CELSR1, CEMIP, CENPE, CENPF, CENPO, CEP120, CEP152, CEP250, CES1, CFL2, CFTR, CGAS, CGB3, CHCHD10, CHCHD4, CHD7, CHI3L1, CHL1, CHMP1A, CHMP1B, CHMP2A, CHMP3, CHMP4A, CHMP6, CHP1, CHPT1, CHRFAM7A, CHRM1, CHRM2, CHRM3, CHRM5, CHRNA1, CHRNA3, CHRNA4, CHRNA7, CHRNB3, CHRND, CHST4, CHST9, CHUK, CIB1, CIC, CIDEA, CIDEB, CIRBP, CITED2, CKAP2, CKS1B, CLASP2, CLC, CLCA4, CLCC1, CLCF1, CLCN1, CLCN2, CLCN5, CLDN16, CLDN18, CLDN19, CLDN4, CLDN5, CLEC10A, CLIC2, CLIP3, CLK2, CLN3, CLN8, CLPTM1, CLTRN, CMA1, CNGA3, CNIH2, CNIH3, CNKSR3, CNNM4, CNOT1, CNOT3, CNOT6, CNOT6L, CNST, CNTN2, COBL, COL11A1, COL1A1, COL1A2, COL20A1, COL2A1, COL3A1, COL4A1, COL4A2, COL6A1, COL8A2, COMMD1, COPB2, COPG2, COPS4, COPS8, CORO1A, CORO1B, CORO1C, COX10, COX6B1, COX8A, CPAP, CPD, CPEB1, CPEB3, CPLX1, CPN1, CPNE9, CPSF7, CPT1A, CR1, CREB1, CREB3L4, CREBBP, CREBL2, CRH, CRHBP, CRHR1, CRHR2, CRISPLD2, CRK, CRKL, CRTAP, CRTC1, CRTC2, CRX, CRY2, CSE1L, CSF1, CSF1R, CSH2, CSK, CSNK1D, CSNK1E, CSNK1G2, CSNK2B, CSPG4, CT45A1, CTH, CTHRC1, CTLA4, CTNNA1, CTNNB1, CTNND2, CTR9, CTSD, CTSG, CTSS, CTTN, CUBN, CUL3, CUL4A, CWC27, CX3CR1, CXCL12, CXCL13, CXCL9, CXXC1, CYBB, CYLD, CYP11B1, CYP17A1, CYP1A1, CYP1B1, CYP2C19, CYP2E1, CYP2F1, CYP39A1, CYP4A11, CYRIB, DAAM2, DAB2, DAB2IP, DACT3, DAG1, DAP, DAPK3, DAXX, DCC, DCK, DCLRE1B, DCPS, DCTN1, DCTN2, DCUN1D5, DDAH2, DDR1, DDR2, DDT, DDX17, DDX21, DDX3X, DDX5, DDX60, DECR1, DEFB106A, DEFB106B, DEFB114, DENND1B, DGAT2, DGKB, DGKQ, DGUOK, DHCR7, DHODH, DHRS3, DHX36, DHX9, DIAPH1, DICER1, DIS3L2, DKK1, DKK3, DLG1, DLG3, DLG4, DLL1, DLX2, DLX5, DMBT1, DMP1, DMRTA2, DMTN, DNAAF19, DNAAF4, DNAI1, DNAI3, DNAJA1, DNAJB1, DNAJB2, DNAJC15, DNM1, DNM2, DNM3, DNMT3B, DOCK11, DOCK8, DPEP1, DPH3, DPP4, DPYS, DRC2, DRD1, DRD2, DRD3, DRD4, DRD5, DRG1, DSCAM, DSG2, DSG3, DSPP, DTNA, DTX3L, DUSP1, DUSP10, DUSP14, DUSP15, DUSP6, DVL1, DYNC2I1, DYRK2, DYRK3, E2F1, E2F7, E2F8, EBI3, ECE1, ECEL1, ECM1, EDA, EDEM1, EDN1, EDN2, EDNRB, EEF1G, EEF2, EFNA1, EFNA3, EFNB1, EFNB2, EFNB3, EGF, EGFR, EGLN2, EGR1, EIF2AK2, EIF2AK4, EIF2S1, EIF3I, EIF3K, EIF4G1, EIF6, ELL3, ELMO1, ELOVL4, EMB, EMILIN1, EMP2, EMX1, ENDOG, ENOPH1, ENPP1, ENPP3, ENPP7, ENTR1, EP300, EPHA4, EPHB2, EPHB3, EPHX2, EPS8, EPS8L1, ERCC3, ERCC4, ERCC6, ERFE, ERN1, ERN2, ERRFI1, ESR1, ESRRA, ETFBKMT, ETHE1, ETS1, ETS2, ETV2, ETV5, EVL, EXOC5, EXOSC3, EXOSC4, EXOSC6, EXOSC7, EXT1, EXTL3, EYA1, EYA3, EYS, EZH1, EZH2, EZR, F11, F2, F2R, F2RL1, F7, FAAP20, FABP1, FABP2, FABP3, FADD, FAF1, FAM9C, FAN1, FANCD2, FAS, FBLL1, FBLN5, FBN1, FBXO31, FBXW7, FCER1G, FCGR1A, FCGR2B, FCHSD1, FCRL3, FDX1, FDX2, FECH, FES, FEZ2, FFAR2, FFAR3, FGA, FGD2, FGD5, FGF10, FGF13, FGF16, FGF19, FGF2, FGF23, FGF3, FGF4, FGF8, FGF9, FGFR1, FGFR2, FGFR3, FGG, FGR, FHL2, FICD, FIGN, FIGNL1, FKBP1A, FKBP1B, FKBP4, FLCN, FLNA, FLOT2, FLRT1, FLT3, FMN1, FMR1, FN1, FOLR1, FOS, FOXC1, FOXD1, FOXF1, FOXG1, FOXH1, FOXJ1, FOXL2, FOXN3, FOXO3, FOXP1, FOXP3, FOXQ1, FPR1, FPR2, FREM1, FRS2, FSTL3, FTL, FTSJ3, FURIN, FUS, FUT3, FXN, FXYD2, FXYD4, FYN, FZD10, FZD2, FZD7, GAA, GAB1, GAB3, GABBR2, GABRA3, GABRB2, GADD45A, GAL3ST2, GALNT13, GALNT15, GAPT, GAREM1, GATA1, GATA2, GATA3, GATA4, GATA5, GATA6, GBA1, GBA3, GBP1, GBX2, GCG, GCGR, GCH1, GCK, GCLM, GDF11, GDF2, GDF6, GDF7, GDF9, GDPD5, GEN1, GET4, GFI1, GGNBP2, GHRL, GHSR, GIP, GIPR, GJA1, GJD3, GLA, GLB1, GLG1, GLI2, GLI3, GLRA1, GLRA2, GLS2, GLUL, GNAS, GNL3, GP1BA, GPC1, GPC3, GPD1L, GPER1, GPI, GPM6B, GPNMB, GPR15, GPR15LG, GPR161, GPR27, GPR35, GPR37L1, GPR55, GPR65, GPR87, GPR88, GPS1, GPS2, GPX1, GPX6, GRB2, GREM1, GRIA1, GRIA2, GRIA4, GRIN1, GRIP1, GRK1, GRM3, GRN, GRPEL1, GRPR, GSAP, GSC, GSK3A, GSN, GSTK1, GSTM2, GSTP1, GSTT2, GTF2F1, GTF2F2, GTF2H4, GTF3C3, GTPBP4, GUCA1B, GUCY2D, GYG1, GZMM, H1-8, H2AX, H2BC1, H2BW1, H3-3B, H3-4, H3C14, H3C15, H3C3, H4C13, H4C6, HABP4, HACD1, HACD2, HACE1, HAMP, HAND2, HAP1, HAS2, HASPIN, HAUS1, HAUS5, HAVCR2, HAX1, HBEGF, HBG2, HDAC1, HDAC2, HDAC4, HDAC7, HEMK2, HERC1, HERPUD1, HES1, HEXIM1, HEY2, HFE, HGF, HHLA2, HIF1A, HIPK2, HIPK3, HK1, HLA-B, HLA-F, HMG20A, HMGA2, HMGB1, HMGB4, HMGCR, HMGCS2, HMOX1, HNRNPL, HNRNPU, HOOK1, HOXA11, HOXA4, HOXB13, HOXB2, HOXB3, HOXC10, HOXD10, HPS4, HRAS, HRH1, HRH3, HS3ST5, HSF1, HSFX3, HSP90AA1, HSP90B1, HSPA13, HSPA1A, HSPA1B, HSPA1L, HSPA2, HSPD1, HTR2A, HTR2B, HTR3A, HTRA2, ICAM1, ICMT, ID2, ID3, ID4, IDO1, IDO2, IDS, IFI16, IFI27, IFIT1, IFNA4, IFNB1, IFNE, IFNG, IFNL1, IFT27, IFT88, IGF1, IGF2, IHH, IKBKB, IKZF1, IL10, IL12A, IL12B, IL12RB2, IL13, IL15, IL18R1, IL19, IL1A, IL1B, IL1R1, IL1RAPL1, IL1RN, IL2, IL20RA, IL23A, IL31RA, IL33, IL4, IL4R, IL6, IL6ST, IL7, IL7R, ILK, IMPDH1, INAVA, ING2, INHBA, INO80, INO80C, INPP5D, INS, INTS7, INTU, IP6K3, IPO7, IQCE, IQGAP2, IRAK1BP1, IRGM, IRX3, ISL1, ITCH, ITFG2, ITGA1, ITGA2, ITGA6, ITGA7, ITGAX, ITGB1, ITGB1BP1, ITGB2, ITGB3, ITGB3BP, ITPA, ITPKA, ITPR3, JAG1, JAK3, JARID2, JCHAIN, JMJD6, JMY, JTB, JUNB, JUP, KANK4, KANSL1L, KASH5, KAT5, KCNB1, KCND3, KCNE1, KCNH2, KCNJ10, KCNJ11, KCNJ2, KCNMA1, KCNMB1, KCNQ1, KCTD21, KDELR3, KDF1, KDM1A, KDM1B, KDM5D, KDM6A, KDSR, KEL, KHDRBS2, KHSRP, KIF2C, KIF5B, KIT, KLF13, KLF2, KLHL22, KLHL40, KLK13, KLK8, KLRK1, KMT2A, KNL1, KRAS, KRT10, KRT6A, KRT71, KRT72, KRT74, L3MBTL3, LAMA5, LAMB1, LAMTOR1, LAMTOR5, LARP1, LBP, LBX1, LCE2D, LCE3A, LCK, LCN2, LDLR, LEF1, LEMD3, LEP, LEPROT, LGALS9, LGR4, LHX1, LHX5, LIAS, LIF, LIG4, LILRA2, LILRA4, LILRA5, LILRB1, LILRB3, LILRB4, LIMA1, LIN28A, LIPG, LLPH, LMBRD1, LMCD1, LMNA, LNPK, LOC102724594, LOC102724971, LPAR1, LPAR2, LPIN3, LPL, LRFN5, LRP1, LRP2, LRP6, LRRC10, LRRC32, LRRK2, LSM4, LSM6, LTB, LTC4S, LYN, LYST, MACROD1, MACROH2A1, MAD1L1, MAD2L1, MAD2L2, MAEA, MAF, MAG, MAGEA2B, MAGEL2, MAGT1, MAL, MALT1, MAOA, MAP1A, MAP1S, MAP2K4, MAP2K5, MAP3K12, MAP3K3, MAP3K7, MAP3K8, MAP4K4, MAPK14, MAPK3, MAPK7, MAPK8, MAPK9, MATN3, MATN4, MAU2, MAVS, MCL1, MCOLN2, MCPH1, MCTS1, MDFIC, MDH2, MDM2, MDM4, MECP2, MED12, MEF2C, MEIOC, MEN1, MEOX2, MESP1, METTL21C, METTL6, MFF, MFHAS1, MFNG, MGAT4A, MGAT5, MGST1, MID1IP1, MIF, MISO1, MLLT3, MMP11, MMP12, MMP14, MMP17, MMP2, MMP7, MMP8, MORC2, MPHOSPH10, MRE11, MRNIP, MRPL11, MRPL15, MRPS2, MRPS28, MSH2, MSH6, MSL3, MSTN, MT-CO2, MT-ND6, MT1F, MT1HL1, MT1X, MT3, MTHFD1, MTHFS, MTIF3, MTM1, MTMR3, MTOR, MTPN, MTR, MTTP, MUC2, MUSK, MVB12A, MVD, MVP, MYB, MYBPC3, MYC, MYD88, MYF5, MYF6, MYH11, MYH3, MYH8, MYLIP, MYLK, MYO1C, MYO7A, MYOC, MYOCD, MYOZ1, MYRF, NACC2, NADK, NADK2, NAIF1, NAMPT, NAPEPLD, NAPRT, NCAPG2, NCBP2, NCF1, NCKAP1L, NCOA1, NCSTN, NDC1, NDE1, NDST1, NDST3, NDUFA6, NDUFB5, NECTIN2, NECTIN3, NEDD4, NEFL, NEK2, NET1, NEU2, NEXMIF, NFE2L1, NFE2L2, NFIB, NFKB1, NFKBID, NGF, NGFR, NHLRC1, NHP2, NIBAN2, NIP7, NIPBL, NKX2-1, NKX2-5, NKX3-1, NKX6-1, NLGN1, NLGN2, NLN, NLRC5, NLRP10, NLRP12, NLRP3, NLRP6, NLRP7, NME1, NME2, NME4, NMT2, NMU, NOBOX, NOC2L, NOCT, NOD1, NOD2, NOP53, NOS1AP, NOS2, NOS3, NOTCH1, NOTCH3, NOTCH4, NOX1, NPC2, NPEPPS, NPR2, NPY2R, NPY5R, NQO1, NR0B1, NR1D1, NR1H4, NR2E1, NR2F2, NR2F6, NR5A2, NRG1, NRG3, NRIP1, NRK, NRP1, NRROS, NRXN1, NSA2, NSD2, NSG1, NT5E, NTN1, NTRK1, NTRK3, NUDT3, NUMA1, NUP160, NUP210, NUP35, NUP37, NUP50, NUP62, NUPR1, NUS1, NUTF2, NXF1, ODC1, OGG1, OGT, OLFM4, OPA1, OPHN1, OPRK1, OPRM1, OR10A7, OR4K14, OR52R1, OR56A1, ORM2, OSBPL6, OSBPL8, OSR2, OSTN, OTOA, OVOL2, OXA1L, OXCT1, OXT, OXTR, P2RX1, P2RX2, P2RX4, P2RX7, P2RY11, P2RY12, P2RY6, P2RY8, PACSIN1, PAICS, PAIP1, PAK1, PAK3, PAK4, PALS1, PAPOLB, PARD3, PARK7, PARP1, PARP9, PARPBP, PASK, PAXIP1, PCDHB14, PCGF3, PCK1, PCSK9, PDCD10, PDCD1LG2, PDCD4, PDE1A, PDE2A, PDE4D, PDE5A, PDE8A, PDE8B, PDGFA, PDGFB, PDGFRA, PDGFRB, PDK1, PDK2, PDK3, PDLIM5, PDP2, PDPK1, PDSS2, PDZD8, PEA15, PECAM1, PEF1, PEG10, PELI1, PELI3, PENK, PEX12, PEX3, PFN2, PGAM5, PGF, PGLYRP3, PGLYRP4, PGM2, PHB2, PHETA2, PHLDB2, PHOSPHO1, PHOX2A, PHOX2B, PIAS3, PIBF1, PICK1, PID1, PIGS, PIGZ, PIK3C3, PIK3R1, PIK3R2, PIK3R6, PIN1, PINK1, PIP5KL1, PITPNB, PITRM1, PITX3, PKDREJ, PKIA, PKIG, PKP2, PKP3, PLA2G10, PLA2G1B, PLA2G2E, PLA2G3, PLA2G4F, PLA2G6, PLA2R1, PLAC8, PLCB1, PLCB4, PLCG2, PLCL1, PLEKHH2, PLEKHM1, PLEKHO1, PLK1, PLK2, PLN, PLXNC1, PLXND1, PMAIP1, PNKP, PNLDC1, PNLIPRP2, PNPLA2, PNPO, POC1A, PODXL, POFUT1, POFUT2, POLA2, POLB, POLD1, POLD4, POLQ, POLR2C, POLR2F, POLR2G, POLR2L, PON1, POP1, POSTN, POU4F3, PPARA, PPARD, PPARG, PPARGC1A, PPARGC1B, PPAT, PPIA, PPIE, PPM1B, PPP1CA, PPP1CB, PPP1R13B, PPP1R35, PPP1R36, PPP1R3B, PPP1R8, PPP1R9B, PPP2R1A, PPP3CA, PPP3CB, PPP3CC, PRDM12, PRDM16, PRDX3, PRDX4, PRDX5, PRELID1, PRG3, PRKAR1B, PRKAR2A, PRKCD, PRKCE, PRKCI, PRKCQ, PRKCZ, PRKD1, PRKD2, PRKDC, PRKN, PRL, PRLHR, PRMT1, PRMT2, PRMT3, PRMT6, PRNP, PROX1, PRR5L, PRRT2, PRRX1, PRSS37, PSAP, PSEN1, PSIP1, PSMA1, PSMA6, PSMA8, PSMB1, PSMB11, PSMB4, PSMD14, PSME3, PSME4, PTEN, PTGDR, PTGES3, PTGS2, PTHLH, PTK2B, PTMA, PTN, PTPA, PTPN11, PTPN2, PTPN22, PTPN6, PTPRC, PTPRE, PTPRN, PTPRO, PUM2, PURA, PUS10, PVR, PWP2, PXDN, PXN, PYCARD, PYCR1, PYHIN1, QPRT, QRFP, QRSL1, RAB11A, RAB11FIP2, RAB11FIP5, RAB13, RAB17, RAB19, RAB27A, RAB27B, RAB34, RAB3A, RAB3GAP1, RAB6D, RAB7B, RAB8A, RAC1, RAC2, RAC3, RACK1, RAD51, RAD54B, RAET1G, RAET1L, RAF1, RAMP2, RAMP3, RAN, RANGAP1, RANGRF, RAP2A, RAPGEF2, RAPGEF3, RARRES2, RASGRF1, RASGRP1, RASSF1, RASSF2, RASSF8, RB1, RBBP4, RBBP8, RBCK1, RBM14, RBX1, RCAN3, RCC1, RCC2, RCOR1, RDH10, REG3A, RELA, RELCH, RELN, RETREG3, RFC2, RFC4, RFWD3, RGCC, RGL2, RGN, RGS2, RGS4, RHBDD3, RHOA, RHOBTB3, RHOC, RHOQ, RIF1, RIMBP3C, RIMS4, RIPK1, RIPK2, RIPK3, RIPOR2, RLBP1, RNASE11, RNASE6, RNF128, RNF152, RNF19B, RNF2, RNF207, RNF212, RNF216, RNF4, RNF40, RNF41, RNLS, ROBO1, ROBO4, ROCK1, ROCK2, ROPN1L, ROR2, RPA1, RPA2, RPE65, RPGRIP1, RPGRIP1L, RPL11, RPL12, RPL26, RPL36, RPS27A, RPS28, RPTN, RRAGC, RRAS, RRP8, RRS1, RSL1D1, RSL24D1, RTEL1, RTF1, RTKN2, RTL4, RTN4R, RTN4RL1, RUFY3, RUNX1, RUNX2, RUVBL2, S1PR1, S1PR2, SACK1B, SAMD4A, SAMD9L, SAMSN1, SASH1, SAXO6, SCAP, SCARA5, SCARB1, SCARF1, SCFD1, SCG5, SCN5A, SCN9A, SCRIB, SCX, SCYL2, SDHC, SDK2, SDR16C5, SEC24A, SEC24B, SEC31A, SEH1L, SELENOK, SELENOS, SEMA3A, SEMA3C, SEMA3F, SEMA4A, SEMA4B, SEMA4C, SEMA4D, SEMA4F, SEMA6B, SEMA6C, SEMA6D, SEMA7A, SENP2, SERPINB6, SERPINB9, SERPINC1, SERPINF1, SESN1, SESN2, SETD5, SETMAR, SETX, SEZ6, SEZ6L, SFN, SFRP1, SFTPD, SGMS1, SH2B2, SH3BP1, SH3GL1, SH3PXD2B, SHANK2, SHANK3, SHH, SHISA6, SHOX2, SHPRH, SIDT2, SIGMAR1, SIK1, SIN3A, SIPA1L1, SIRPB1, SIRT1, SIRT2, SIRT3, SIX4, SKI, SKIL, SKOR1, SLC11A1, SLC12A6, SLC12A7, SLC17A8, SLC1A6, SLC22A5, SLC24A5, SLC25A12, SLC25A17, SLC25A19, SLC25A25, SLC25A32, SLC25A41, SLC26A1, SLC27A1, SLC27A2, SLC29A1, SLC30A9, SLC31A1, SLC36A2, SLC39A1, SLC3A1, SLC40A1, SLC45A2, SLC4A5, SLC52A3, SLC6A2, SLC6A20, SLC6A3, SLC6A4, SLC8A1, SLC9B2, SLC9C1, SLC9C2, SLF1, SLITRK6, SLN, SLX9, SMAD2, SMAD3, SMAD4, SMAD7, SMAP1, SMARCB1, SMC5, SMCR8, SMO, SMPD4, SMR3B, SNAI2, SNAP25, SNAPIN, SNCA, SNW1, SNX33, SNX9, SOAT1, SOCS2, SOCS5, SOD1, SORBS3, SORL1, SORT1, SOS1, SOST, SOX10, SOX11, SOX17, SOX4, SOX8, SOX9, SP3, SPACA1, SPAG5, SPART, SPAST, SPINK5, SPINT2, SPPL2B, SPRED1, SPRY2, SPRY3, SPTAN1, SRARP, SRF, SRI, SRRM1, SRSF6, SRSF7, SSH1, SST, ST14, STAC3, STAG1, STAG2, STAR, STARD4, STAT1, STAT2, STAT5B, STC1, STH, STIMATE, STK11, STK25, STK3, STK39, STMN3, STOML2, STON1, STOX1, STRC, STUB1, STX4, STXBP6, SUCLG1, SUFU, SUPT5H, SUPT6H, SWAP70, SYN3, SYNE1, SYNJ1, SYNPO, SYT11, SYT2, SYT4, SYT6, SYT7, SYT9, SYVN1, SZT2, TACR3, TADA3, TAF1A, TAF7, TAF8, TAL1, TAMALIN, TAOK2, TAPT1, TARBP2, TARDBP, TAS2R1, TBC1D2B, TBC1D3D, TBC1D3K, TBX1, TBX20, TBX21, TBX3, TBXA2R, TCAF1, TCF7, TCP1, TDRD5, TDRD7, TDRD9, TEK, TENM1, TENT4B, TERB1, TERF1, TESK2, TEX14, TEX15, TFAP2B, TFDP2, TFR2, TFRC, TGFB1, TGFB2, TGFB3, TGFBR1, TGM2, TH, THADA, THBS1, THEM4, THNSL2, THRB, TICAM1, TIGAR, TIMM13, TIPARP, TIPE3, TLE1, TLR4, TLR5, TLR6, TLR7, TLR9, TMED1, TMED10, TMEM131L, TMEM135, TMEM176A, TMEM176B, TMEM216, TMEM64, TMIGD1, TMIGD2, TMOD3, TMOD4, TMPRSS6, TMSB15A, TMSB15B, TNFAIP3, TNFRSF13C, TNFRSF1A, TNFRSF4, TNFSF11, TNFSF13B, TNFSF4, TNIP1, TNK2, TNNI2, TNNT3, TNPO3, TNRC6C, TOB2, TOPORS, TOR1A, TP53, TP63, TP73, TPP1, TRAK1, TRDN, TREX1, TRH, TRIAP1, TRIB1, TRIM13, TRIM15, TRIM29, TRIM37, TRIM67, TRIM71, TRIOBP, TRIP13, TRPC1, TRPC3, TRPM2, TRPM4, TRPM7, TRPV3, TRPV4, TRUB2, TSPAN12, TSPO, TSPYL5, TTBK1, TTC21B, TTK, TTLL4, TTLL6, TUBB, TUBB4B, TUBG2, TUBGCP3, TUT4, TWIST1, TXN, TYMS, TYW2, TYW5, U2AF1L4, UBA5, UBASH3B, UBB, UBD, UBE2C, UBE2G2, UBE2N, UBE4B, UBQLN2, UBTF, UBTFL1, UCKL1, UCN3, UCP2, ULK3, UMPS, UNC13B, UNC13C, UNC13D, UNG, UPB1, UPF2, UPP1, UQCC3, UQCRQ, USP16, USP17L2, USP18, USP44, USP5, USP50, USP7, USP9X, UTP15, UTP20, VAMP2, VAMP7, VANGL2, VASH1, VASN, VAT1, VCP, VDR, VEGFA, VEGFD, VIRMA, VPS25, VPS33B, VPS35, VPS41, VPS45, VRK3, WAC, WARS2, WAS, WASF2, WDPCP, WDR1, WDR3, WDR35, WDR36, WDR6, WDR81, WFDC12, WFIKKN1, WFIKKN2, WHRN, WIPF2, WIZ, WNK1, WNK3, WNT1, WNT10B, WNT2, WNT3A, WNT4, WNT5A, WNT5B, WNT7A, WNT9B, WRAP53, WRN, WWOX, WWP1, WWP2, WWTR1, XBP1, XCL1, XK, XKR6, XRCC5, XYLT2, YWHAE, YWHAH, ZAP70, ZBTB1, ZBTB7A, ZBTB7B, ZC3H12A, ZCCHC4, ZDHHC11, ZDHHC3, ZEB2, ZFAND2A, ZFAND2B, ZFP36L1, ZFP57, ZFPM1, ZFPM2, ZFYVE27, ZIC1, ZMPSTE24, ZNF365, ZNF540, ZNF675, ZP3, ZW10, ZWINT
Column: bt-30-1-98-supple2.xlsx-GO_BP-POLR2L

Paper: PMC8724844 (part 16 of 138)
